Gene lists read by software from the paper's tables and supplementary files (Rummagene). Names were converted to human gene symbols, whatever the organism studied; row order is not kept.

Genes (7): CDK6 GAPDH IL6 NLRP3 PTGS2 SOD2 TNF
Column: fimmu-14-1150940.pdf-1-Gene

Paper: PMC10331167
